Paper: PMC9199219
Source: Rummagene, which extracts columns of genes from supplementary tables. Genes are given as human symbols even where the study used another organism, and not in the table's order.

Column: 13059_2022_2688_MOESM2_ESM.xlsx-COPD_deg_check_copy-Gene_Symbol
Caption: only 8 of them were also identified from single cell DE analysis. Among the 4**2**  Additional file 2 Supplementary Table S1 contains details on the DEGs exclusively identified by SCADIE as discussed in Section ‘SCADIE accurately infers cell proportions and cell type-specific genes in Chronic Obstructive Pulmonary Disease’
Genes (46): PLIN2, TM2D2, DES, OLAH, SCX, FGF18, TMEM140, PYGM, HOMEZ, LHX1, LRRTM1, ITPKA, ABCG2, GRIN2D, CCNL2, LAIR1, SLC12A4, RGS11, COPZ2, EXOC3L4, PITX1, GIMAP2, PAAF1, DMC1, SPTB, ZEB2, TNMD, PCTP, ZMYND19, ARHGEF25, TFF1, H2AC11, PLXNB1, RNF130, CD68, FBXO44, RIMS1, NKX3-2, GATA1, TRIM52, KLKB1, MYEOV, FNIP2, TRPM8, SIGLEC7, DEXI
